Paper: PMC5680174 (part 2 of 2)
Source: Rummagene, which extracts columns of genes from supplementary tables. Genes are given as human symbols even where the study used another organism, and not in the table's order.

Column: 41598_2017_15420_MOESM2_ESM.xlsx-HFD_Ex_RRBS-ENSEMBL
Caption: (Pre vs. Post), with 264 up-regulated and 148 down-regulated (Fig. 2B and D; Table **S1**)  Supplementary tables
Genes (416): DENND3 ERRFI1 CACNA1I APOL2 ALOX12 ZFP41 MC4R RBPJ RAB2A UBE2W GFPT2 PRSS55 PYCR2 HIRIP3 ALDH1A2 SLCO1A2 ZNF354B DAB1 GON4L ARHGAP20 PRDM16 ATP8A2 WDR6 RUBCN CASZ1 PID1 HAUS7 PLIN3 DCP2 LONRF2 SUCLG1 RILPL1 VAX2 ZSCAN1 ANP32E CAMTA1 PDE3A POLQ PROP1 ATP10A MC5R CSPG5 ABHD5 PLD3 DMD ADCYAP1R1 SHLD1 TMEM8B TAF15 CES3 PRKAR1B SLCO4A1 KRT25 TTC7B USP36 KCTD1 OLFM3 TRMT1 SHANK2 PSD2 KCNT2 ZC3H18 NSF MLH1 RALYL AGAP1 CXCR5 PRSS57 NUDT5 CRISPLD2 LDHB MYO18B PET117 ZMIZ1 NIPSNAP2 WRN PLEC ZNF185 NR3C2 HDAC4 CYTH1 NIF3L1 LDB2 SS18L1 R3HDM2 TMPO CLDN34 RAPH1 GAB3 RFX1 CD47 FAM53A PEX13 ABTB1 INPP5A HPD SLC7A6 SCARB1 RUBCNL AIG1 FAM222B ZNF232 TTC38 TEX15 POLR1E SLC25A29 PDZD4 LRRC8C PHF21B POLH ANKLE2 TNS3 FHAD1 MYH14 LGALS3BP PRCD ADCYAP1 GOLIM4 AFTPH LARGE2 CEP164 MYO18A CFAP46 PRKAB2 NPC2 HPSE2 HAND2 FAM78A BCL11B BEND3 PITX2 COMMD10 SLC61A1 COX19 CC2D2B FBXO33 LIMCH1 SLC9A7 C2CD2 DCP1B PLCH2 KCNA5 TGFBR1 MZT1 HDIP1 EPDR1 GOLGA6L6 COL23A1 NDUFAB1 F11R TMEM245 PDE4C DUS3L RAB40B MCOLN1 SKI SNAP91 SLC29A4 GALNT9 LYZL1 EIF3G C15orf61 EPHA3 MFSD12 TSPAN11 NSUN5 ANKRD35 TUBA1A CCN4 PDK2 OTOF AGBL4 PEX14 FAM86B1 TXLNG LRCH3 TOP3A FAT1 MED13 EVA1B CTNNA3 CRCP CPS1 DECR2 ZNF280C TBC1D22A STXBP2 CGGBP1 NKX2-5 HM13 CDKL5 STS APMAP CYP20A1 KIF5C LARGE1 LDLRAD4 NAPA FGF18 CAMK2B KBTBD8 RFX8 MDM2 CDC27 ZNF564 BCLAF1 RHOU CFAP36 ANKRD55 PSME1 CTNNA2 BCL9L APEX2 RBX1 GDPD2 SLC22A23 FSTL3 PBX1 TRA2B TBX15 G3BP1 GHSR SPAG4 KCNK13 WDR59 BAHCC1 CTDNEP1 CPLANE1 GTF3C6 STYXL2 ZC3H3 OTUD6A PDLIM7 SLTM TRAF3IP2 CLIP4 POLR3E STON2 MAZ OLIG2 ACER3 OSBPL10 CCNJL FAAP20 SLC46A1 SMPD1 XKR6 IL20RB MARK1 ENAH KALRN RGMA EIF4H ANKRD44 MAP7D1 EML2 PRKAG2 CANT1 BAZ1B CAV1 SAG ANGPTL4 OXTR SPINT1 SPAG9 C10orf62 PIP5K1C STARD7 STK10 HRK WWC3 ITGA11 TUB BFSP2 SMIM29 ABHD12 ACTG1 EVPL LATS1 MIDN INTS12 TBL1Y RAC1 MDM4 HGS ZNF518B APH1B COL18A1 CYBRD1 STOML1 RFC2 FBXW11 EXOG PRR20B RXRA VBP1 MAGEF1 GFOD1 KDM5A TMEM132B AHRR PCDHB13 VAC14 CHAF1B ATXN2L KATNIP NHERF1 ARHGAP36 SRL FBRSL1 ADAMTS15 SEPTIN9 QKI CUL4A TIMP1 SPRY1 EPG5 TEX29 CGB7 MAN1C1 DLL4 CMTM8 INAFM1 GALNT6 ARHGEF1 COL12A1 DOK2 EPS15L1 MAF RINL TRIOBP PCSK6 R3HDM4 SLC52A1 MTCL2 CDKN3 MBNL1 EPAS1 MEX3C ADGRL4 NRXN1 FSCN1 PTGES3L-AARSD1 FANCB ZFY PRAG1 RGS12 TAF7L EPB41L5 GRAMD2B SGCG MEAK7 TECPR2 CXCR4 TTC34 PARK7 PITPNM3 TMEM237 CSNK1D AP1B1 GTPBP10 EPHB3 FGF10 NAGLU ZMYND15 BBS5 DOCK7 APOC1 CCDC157 ALLC SCAI SCN2B PRRG2 SS18 ARRDC4 KEAP1 FOXK1 LRP8 CAMSAP3 ASTL ACTN4 SCAMP2 FBN3 PPP1R13B CCDC175 CHLSN COQ7 OIP5 TSPAN17 PROM2 SDK2 NDUFC1 LSM14B MOCOS RADX SEPTIN6 TPO YAP1 ZSCAN31 PITRM1 TIMM17A ACER1 KLHL29 ZFYVE28 KPNA6 ZNF804A PUF60 CRIP1 EPOP MGAT5B CD247 CEMIP2 FGF9 NKAIN1 REG3G ANKRD28

Column: 41598_2017_15420_MOESM2_ESM.xlsx-HFD_Ex_RRBS-SYMBOL
Caption: (Pre vs. Post), with 264 up-regulated and 148 down-regulated (Fig. 2B and D; Table **S1**)  Supplementary tables
Genes (414): TTC38 NRXN1 R3HDM2 STS MEAK7 NUDT5 NAGLU DAB1 HM13 MFSD12 CCDC175 PSME1 SLCO4A1 SCAMP2 TAF7L SHANK2 PIP5K1C ATP8A2 DMD VAC14 MOCOS LDLRAD4 AHRR ACER3 TMPO CCN4 SLC61A1 POLR1E MC5R TRAF3IP2 BBS5 EXOG NKX2-5 DECR2 RAPH1 ZNF804A ZSCAN31 BEND3 TPO GFOD1 MAZ VAX2 ADGRL4 MZT1 BCLAF1 DLL4 RFC2 MYH14 STARD7 COL12A1 TSPAN11 LSM14B PLEC ARHGAP20 ANP32E CACNA1I CPS1 CDKN3 CYP20A1 PID1 ABHD12 ERRFI1 USP36 KATNIP C15orf61 RFX1 OSBPL10 CHLSN KIF5C STK10 LDHB NIF3L1 OLFM3 RAC1 COMMD10 CFAP36 G3BP1 PET117 CEP164 CRISPLD2 MAF ANGPTL4 SS18L1 GOLIM4 FGF18 KCTD1 SCN2B RGS12 AGBL4 FOXK1 ANKRD35 ANKRD44 RFX8 HPD CAV1 SCAI CPLANE1 NIPSNAP2 ARHGAP36 MCOLN1 CAMSAP3 ZFYVE28 MAN1C1 TOP3A GHSR SPAG4 NAPA KPNA6 ACTN4 APMAP F11R ANKLE2 ZSCAN1 WDR6 AP1B1 SS18 TMEM8B AFTPH TBX15 FBN3 PRKAR1B GDPD2 MYO18B TUBA1A KDM5A SLTM ANKRD28 SUCLG1 FAT1 RILPL1 CCDC157 FAM222B DUS3L TXLNG CFAP46 RBPJ EIF3G RXRA KCNK13 ABTB1 COL18A1 PCDHB13 CXCR4 GTPBP10 SPAG9 CHAF1B ADCYAP1R1 SLC52A1 C2CD2 FAM86B1 HPSE2 TMEM237 TBL1Y GON4L PHF21B ZFY ALOX12 ZNF564 FSTL3 WWC3 EML2 POLR3E FHAD1 EPS15L1 COX19 CAMK2B PROP1 CTNNA2 MDM2 TMEM132B RGMA LARGE1 FANCB GRAMD2B HRK INAFM1 CAMTA1 HAND2 CANT1 CXCR5 APH1B FAAP20 NPC2 FGF9 CLDN34 EPHB3 ADCYAP1 EPB41L5 RALYL GAB3 CYTH1 PBX1 LRRC8C RAB2A PCSK6 WDR59 SLC25A29 BCL9L CYBRD1 ZNF280C MED13 RBX1 POLQ CRIP1 SMIM29 VBP1 ATXN2L KEAP1 PLIN3 TRIOBP AIG1 DOCK7 PRAG1 TIMP1 ACER1 PPP1R13B TRMT1 HIRIP3 SEPTIN6 CTDNEP1 ZNF185 RADX NDUFC1 MTCL2 SCARB1 XKR6 RAB40B BFSP2 ABHD5 GALNT6 ZNF232 FBRSL1 RUBCNL IL20RB CDC27 SLC29A4 MAP7D1 ARHGEF1 CC2D2B ALLC PRR20B SLCO1A2 PYCR2 BAZ1B PITX2 BAHCC1 SAG MIDN EVA1B TECPR2 SLC22A23 SKI FAM78A LRCH3 KBTBD8 PDE3A PDLIM7 PTGES3L-AARSD1 TBC1D22A SPINT1 ZFP41 POLH CCNJL NPEPL1 RINL PARK7 LIMCH1 EPG5 ZMYND15 TGFBR1 PRKAG2 COQ7 INPP5A EIF4H FGF10 PUF60 PRSS55 TAF15 CSPG5 GALNT9 ZNF518B DOK2 PLCH2 APOL2 PROM2 FBXO33 PDE4C FAM53A TNS3 TTC34 PRCD ATP10A CSNK1D CGGBP1 CASZ1 TMEM245 PSD2 CES3 CD47 CUL4A MBNL1 MLH1 GFPT2 APOC1 NKAIN1 DENND3 YAP1 SRL ZC3H3 NSF MYO18A EPOP SPRY1 CRCP ARRDC4 OLIG2 ALDH1A2 EVPL CGB7 NR3C2 STON2 CD247 UBE2W SHLD1 MC4R SDK2 COL23A1 AGAP1 TEX15 OTOF MGAT5B R3HDM4 ITGA11 ZC3H18 ACTG1 SLC7A6 C10orf62 GTF3C6 EPAS1 BCL11B REG3G PITPNM3 PRDM16 TEX29 SEPTIN9 KCNT2 CEMIP2 RHOU PDK2 NDUFAB1 OTUD6A CLIP4 SLC9A7 SGCG ADAMTS15 FBXW11 PDZD4 ASTL LATS1 LDB2 INTS12 PITRM1 LGALS3BP PEX14 CDKL5 LYZL1 TIMM17A KLHL29 QKI LRP8 GOLGA6L6 KRT25 LARGE2 LONRF2 SNAP91 TUB PRRG2 STOML1 SLC46A1 STXBP2 ENAH TSPAN17 ANKRD55 DCP2 MAGEF1 KALRN PRKAB2 CMTM8 ZMIZ1 KCNA5 NSUN5 MEX3C ZNF354B CTNNA3 PEX13 HDAC4 PLD3 SMPD1 EPDR1 OIP5 FSCN1 MARK1 DCP1B PRSS57 OXTR HAUS7 HGS MDM4 APEX2 WRN TRA2B HDIP1 EPHA3 TTC7B

Column: 41598_2017_15420_MOESM2_ESM.xlsx-HFD_Sed_RRBS-ENSEMBL
Caption: (Pre vs. Post), with 264 up-regulated and 148 down-regulated (Fig. 2B and D; Table **S1**)  Supplementary tables
Genes (704): ZFP42 TOP1MT ANO1 COL20A1 CENPA TRIM32 BARX1 PWWP2A DAPP1 SNRNP200 CACNA1H TTLL6 DLX5 ARHGEF10L DTNB TCF7L2 MYH14 USP9X ERGIC1 NPY GRK6 ATP11B NTM LRFN1 CAMTA1 CYB5R3 PFKP ENPP6 TVP23A CPEB4 ZNF592 IFT140 ALDH1A3 DRD4 PDLIM1 FAT3 LPCAT4 POU4F3 TTC19 CRAMP1 DIS3L2 CLTCL1 SPOCD1 CASKIN2 PIWIL2 EIF2S3 ZNF527 CNGA1 CDPF1 COX7A1 GARRE1 OR9Q2 COBL SRC YIF1A XIRP2 PRKG1 NFRKB SH3BP4 TMC7 ZNF221 TEX35 TSPAN12 DSPP DNAAF6 ACACA WDR27 TEX44 MAPKBP1 SEMA3C HSD17B12 ZNF684 TAFA5 LZTR1 SPESP1 PLPP2 TBX19 TFAP2B PAX6 POU4F1 DEFB115 SQLE AAK1 SLC2A3 APBA2 CSNK2A1 AGTPBP1 VAV2 CCDC187 COL9A3 MEGF11 NFYB TRAF7 ADGRL4 SEL1L2 PDE4D ZNF483 CYB5B ZNF354B ANKRD26 ATP8B3 PARD3B RFPL1 OVOL2 HOMER2 HSDL2 TXNDC5 PLCH2 ACKR3 HOXB7 SLC22A2 BCAT2 EMC1 NKAIN1 RBL1 CDON PCED1B PDE9A CDH4 DDAH1 SYCE1L NCAN SRFBP1 ANO2 CEACAM6 NPLOC4 TSPAN4 EFCAB9 CNEP1R1 ATP13A1 RAB3IL1 BTG3 PRDM15 ZAN ZNF444 FBXO33 CLMP DMRT2 PEX13 ERICH6 CRB3 SH3BGRL CPLANE1 HHIP IGSF23 ARHGAP40 MAD2L1 ABI2 RIC8A JADE1 PCSK6 TMEM248 EID2 OR11H12 TSNARE1 TLE5 MST1 CKB SEMA4B CDKN2C OXCT1 SLC16A12 OLFM1 DDOST FAIM2 SENP8 GBX2 ASCC2 FZR1 PTPRG POP5 ZNF234 ARID1B ACTN2 NCAPH ALKBH7 HCFC1R1 NYAP1 CCDC149 LEPR TESMIN RABL6 TLE1 ECEL1 CACUL1 CASZ1 FAM174B IQCC CECR2 OR11H1 ZMIZ1 SBK1 LSAMP NECTIN1 CHMP7 CNTNAP2 SERPINE3 HIF1A SURF6 LSMEM2 CLUL1 SPPL2B ZNF420 TEKT5 GFUS WIPI2 C12orf76 WEE1 COG1 RNF216 WWP2 GLP1R NFATC1 PWWP3A ZCCHC8 EPHX1 ERCC8 EHMT1 VWF PEX5L SHC1 NR2F2 ZNF883 CFAP97 ALLC RNF44 TSEN34 DRAXIN DNAJC1 PLXNA4 GAMT GNG7 GPR146 IRF7 INTS1 TLCD3B KAT6B NUP210 ELN PHTF1 NAALADL1 FAM117A MCAM MAP3K7 CDC42EP2 RIPPLY2 LAMC3 NPIPB11 AARS1 EVPL PTPN1 COX7C C3orf85 OASL NPIPB15 COL27A1 DNPEP SMIM1 PWWP3B BAMBI PRDM2 KAT2B TWIST2 BLM EMD ARHGAP23 IKZF1 INSR ADA2 RBPJ SPMIP8 BHLHE40 NFIA PRR20B MGMT BRD1 PLEC NSUN4 UBE3D RAP1GAP PLCD1 YWHAQ BRINP1 CUX1 PMFBP1 NFIX KLHL33 COL22A1 ZNF682 INO80D TMEM273 RALY SQOR HCCS SH3YL1 MYO9B TBC1D1 CHD1 PPARGC1A UBTD1 AR CDCA7L KCNQ1 NACC2 CRMP1 CATSPERB TXNRD2 SLIT1 FAM163B S1PR5 FRAT1 AKAP9 GLG1 PGBDF TMEM184B KLF15 TYRP1 KCNH3 LRMDA GUCY1A1 MYMX ADAMTSL5 PTPN9 SLC35F1 RNF38 PRKAG2 SHANK2 ARL3 SYPL2 FLNB PRDM16 MYL9 CSNK1G2 LMF1 LRRC14 RRBP1 CACNA1B DNM1 CFAP276 KHDRBS3 AGT POTEF NCOR2 USP17L10 LOX AXIN1 ARMH4 CMTM7 SCPEP1 KIF17 RRAGB TXN2 MTRFR CHD6 CEACAM16 KCNK9 TRIM29 PPP4R2 ZNF746 TTF1 RFX8 GRAMD2A TTLL13 IQCF1 IP6K3 AJAP1 ANAPC5 KANK4 WDR19 QPRT GNAS HERC1 KCNIP1 ATF6B TUBGCP5 SMOX PCDH11X GABRG3 GABRD ADAMTS2 OTC IPO11 WNT4 SBNO2 SRGAP2C CAPN12 TM2D1 SLC47A1 SHPRH HNRNPH3 PYGB CLPTM1 ACAD10 LAT ADCK2 GAS7 COX18 FSCB DDX27 MAD1L1 ARL8A SERGEF CCR4 RPL29 RBFOX3 TCF3 CRK GPR149 BCR MAX ENGASE DHRS4L2 KIAA1217 CDC16 MTCH2 C1QTNF8 EIF4EBP2 TOR4A FRG2B CALCOCO2 TDRD15 WNT7B PDE2A ZWINT NFX1 PHF21A MATR3 BHLHA9 YEATS2 ERRFI1 TNRC18 CCDC167 IFNAR1 ZNF786 RPUSD4 ABITRAM ISG15 NR2E3 ATAD3C PPP2R2D SUPT16H NFKBIE S100B AFF3 TTC7A PCK2 CACNG7 BTBD2 PLIN1 DYNLRB2 EIF4EBP3 SLC45A3 VBP1 RASA3 IQCK PODXL PRRX1 FBXO31 ZNF497 RYK KRTAP5-6 IRAK3 DMRT3 MTMR12 SPDEF ALPL SUSD2 CALN1 FAM169A ARID1A JPH3 CDC42EP5 TRA2A ADAM8 PRNP FTCD KPNA6 ARHGAP22 SSBP3 SIRAL2 PIK3AP1 LRRC73 DFFB CHRNA9 RHOF RPN1 ATP5MJ CRYGD RHOU TRAK1 SPRN CHEK1 NKAIN2 PRKCSH SAMD5 THSD7B PABIR2 PYGM CPAP CCDC85C RB1CC1 KDM2A KNDC1 METRNL EFHD1 MYH7B CALU YARS1 AFF4 KAZN MYH11 KLHL12 CST7 SIX2 USP54 LPIN2 BICRAL SH3PXD2A ACOT11 REPS1 EMC4 SHISA9 MFNG TGIF2LY FBRSL1 CLSTN1 PTPRZ1 PLEKHM3 MED12 PLCH1 ID1 PTK2B RFC5 BCAS4 MEGF6 LMX1B TIAM1 TBL3 HS3ST6 TPO NRN1 CDH10 HRK DNAH2 TNNI2 CCSER2 CIMAP1D RMND1 SINHCAF NUP214 AKAP1 POLN UQCC1 MLLT1 ARX ANKRD10 ELF2 MAFA CCDC200 SYNM BID SUGT1 ARMC8 SSR1 EXOC6B HK2 SACM1L TMPRSS3 EIF4ENIF1 LHFPL6 TCF12 SLC16A9 NUMB GCSAM GLYATL1 PRAME PADI1 CGRRF1 NPTX1 TSPAN3 MIS18A SCAI HSCB TMEM236 CACNA1C OR52K1 FRMD4B AQP2 TMEM132D ABR SKI ZNF101 NECAB3 SPAG16 MAN2A1 KIF26A DNAH5 OPN1LW METTL5 PCNX2 POLR1F FRMPD3 TRAPPC9 ALKAL1 PABPC4 IQSEC1 GALNT11 TFCP2L1 C1QTNF1 ELK1 CLNS1A GTPBP2 HGF DLG2 NBPF3 PHTF2 GPR160 TATDN2 ARHGAP39 XKR7 PIF1 EN2 RPS9 CRISPLD2 NKX6-3 CACNA1A LCTL SH3BP2 PRKRIP1 DLC1 EFNA3 CDH23 ZNF287 TTLL3 RPA1 WDFY2 FAM89A EVI5L WNK1 NIPAL1 PRKCZ SEPTIN10 DLGAP4 MAGEE1 ACSF3 TAF1B TTC13 CCDC9B KCNU1 FREY1 ANKS3 HIP1 ANKFY1 SUB1 PPP2R2B RTL8B WNK4 CD300E CNTN6 SLMAP IGFBP3 PI16 SAMD13 MTM1 CRACDL CSNK1G1 AUTS2 SPECC1 TNFAIP2 WWC2 SDHA LIG1 BCOR BIVM PAFAH2 PURA ATP7B COL12A1 ZNF519 ITPK1 MOB1B KHDRBS2 GNA11 DRC7 UBE2D4 ETFB NMD3 SMIM10L2B DOCK1 NAGLU PAX2 SSC5D WDR4 ZNF318 SGTA PAIP2 TOB2 MCEMP1 ILF3 ALG5 RNF207 GRHL1 RNASE11 PRPSAP1

Column: 41598_2017_15420_MOESM2_ESM.xlsx-HFD_Sed_RRBS-SYMBOL
Caption: (Pre vs. Post), with 264 up-regulated and 148 down-regulated (Fig. 2B and D; Table **S1**)  Supplementary tables
Genes (698): RPUSD4 SEPTIN10 WDR4 NCAN WDR27 EIF4ENIF1 MFNG NPY TEX44 CRAMP1 NIPAL1 EFCAB9 APBA2 TGIF2LY KCNK9 GRK6 PRKCZ TDRD15 AGT YWHAQ HSDL2 WWP2 CHMP7 PRPSAP1 ARMC8 ACOT11 KCNQ1 EIF4EBP2 CDC42EP2 AAK1 RRBP1 HCCS DMRT2 KAZN CRB3 ENGASE SYPL2 USP9X TAF1B SMIM1 SLIT1 DFFB IP6K3 IKZF1 TMPRSS3 LRMDA TXN2 KAT2B CDC42EP5 RYK GRAMD2A TMEM184B PWWP2A ZMIZ1 PABPC4 BHLHA9 SBK1 ZNF682 LSAMP COX18 PLEC MAGEE1 IQCC LEPR SMIM10L2B TOB2 SPAG16 CALN1 PYGB SMOX ATP5MJ PRKCSH COG1 ZNF746 IRF7 SUSD2 SPECC1 CYB5B PIK3AP1 NPLOC4 CDCA7L PTPN1 PARD3B NAGLU PYGM RB1CC1 LSMEM2 GLG1 LMX1B COX7C CASZ1 GPR146 ERRFI1 ERICH6 CATSPERB EIF4EBP3 UQCC1 NFIX TRAF7 MAD2L1 AR AUTS2 NKAIN2 CEACAM6 MATR3 CEACAM16 HHIP CPLANE1 NECTIN1 COL12A1 SRFBP1 THSD7B TUBGCP5 MOB1B ARX SLC45A3 ATP11B RPN1 GLYATL1 KAT6B MAD1L1 HOMER2 ADAMTSL5 GPR160 BIVM MAP3K7 DNAH2 ADCK2 GAMT CLSTN1 DRC7 TM2D1 RBPJ SERPINE3 RNF38 RASA3 PRRX1 SH3BP4 TSPAN4 TNRC18 DNPEP KLHL12 POU4F1 GARRE1 IGSF23 MYH11 ZNF883 TIAM1 WDFY2 GRHL1 PRDM16 PPP4R2 FAT3 TAFA5 LPCAT4 PURA FAM169A ALKAL1 RNF207 BAMBI ZNF420 PPP2R2D FBRSL1 TTC13 SLC16A9 SSC5D RFPL1 RPS9 ECEL1 METRNL ABITRAM ATF6B MYL9 NCOR2 COBL PLIN1 HIF1A PCSK6 CST7 NUMB IFNAR1 EVI5L CACNA1A KCNIP1 DDAH1 S100B TRAK1 WDR19 OPN1LW ETFB TTF1 NFIA C12orf76 BID PTPRG CGRRF1 GUCY1A1 AGTPBP1 OVOL2 ABI2 DMRT3 SEL1L2 ANO1 CACNA1H RBL1 AKAP9 BLM TTC7A GNA11 COL27A1 FREY1 CNTNAP2 TBL3 RNASE11 SH3YL1 ATP13A1 OASL SLC22A2 ALG5 SERGEF GNAS MST1 PRNP POTEF CHRNA9 ACSF3 CDC16 RAP1GAP ZNF684 ATP7B SCPEP1 TMC7 CCDC187 CHD6 TESMIN TRIM32 CPEB4 PTK2B QPRT DHRS4L2 SPPL2B INO80D NMD3 SLC35F1 EFNA3 DDX27 MTRFR EMC4 PDE9A USP17L10 BTBD2 HSCB CCDC9B PIWIL2 ANAPC5 FRAT1 TCF12 CCDC200 LRRC73 CACNG7 UBTD1 WNK1 EPHX1 SYNM ANKFY1 INTS1 SINHCAF HCFC1R1 LRFN1 TBC1D1 RFC5 NYAP1 POLR1F EFHD1 NFRKB CASKIN2 PLPP2 DYNLRB2 ANKS3 SPESP1 DLC1 NFYB POU4F3 PDE4D TVP23A ELK1 RNF44 PAIP2 RIPPLY2 KDM2A COL9A3 GTPBP2 PODXL AJAP1 PEX13 SLC16A12 NFKBIE MYO9B CDPF1 HRK ARMH4 BCOR VBP1 DAPP1 SQOR CCR4 PWWP3B CDON FAIM2 PAFAH2 CACNA1C LOX CPAP ALLC SBNO2 XKR7 MED12 NR2E3 ARL8A NKAIN1 SACM1L PTPN9 BICRAL TFAP2B PLEKHM3 METTL5 RFX8 CALCOCO2 TWIST2 LHFPL6 BTG3 ID1 CRMP1 PHTF2 BCR KCNU1 USP54 PFKP PHTF1 LZTR1 CLTCL1 NBPF3 CRISPLD2 COL22A1 ATP8B3 OXCT1 MTM1 PLCH2 TEX35 GCSAM FAM163B ADGRL4 DOCK1 ITPK1 WEE1 ADA2 BARX1 PTPRZ1 REPS1 WNT4 FZR1 ZNF318 CRYGD SAMD5 SIRAL2 EMD MEGF11 KCNH3 MYH7B KANK4 ASCC2 XIRP2 CNTN6 NPIPB15 SUPT16H HERC1 AKAP1 PRDM2 GFUS PRR20B TRAPPC9 PRAME PI16 CNGA1 CENPA SNRNP200 CLPTM1 TTC19 DNM1 KNDC1 IQCK CSNK2A1 TXNDC5 LAMC3 NSUN4 YARS1 NPTX1 ZNF483 SH3PXD2A FTCD AXIN1 COL20A1 ERCC8 CAPN12 PAX6 NRN1 CACUL1 DRAXIN ZFP42 ZAN MEF2B SH3BGRL ILF3 RIC8A DRD4 BCAT2 IQSEC1 RMND1 FAM117A DNAAF6 ABR TLE5 PCDH11X NACC2 MAN2A1 GPR149 PRDM15 ZNF592 TLCD3B SPOCD1 EID2 CALU PHF21A NFATC1 MTMR12 HSD17B12 MLLT1 CLNS1A TEKT5 CDH10 CFAP97 YIF1A ZNF354B SCAI SURF6 KLF15 CKB ACAD10 OR11H12 ACTN2 LPIN2 INSR FRMD4B PPP2R2B TSEN34 PRKG1 SHANK2 BHLHE40 KLHL33 TOR4A NKX6-3 TSPAN12 CAMTA1 SGTA ACACA ZNF444 SSBP3 VWF CCDC85C S1PR5 AQP2 SDHA CACNA1B SENP8 ARL3 GABRG3 LIG1 TMEM132D FAM174B LAT CLUL1 RBFOX3 AFF3 FLNB TMEM273 CMTM7 WIPI2 PABIR2 ZNF527 CCDC167 TTLL3 SHPRH MAPKBP1 PLXNA4 SUGT1 NFX1 NCAPH DNAJC1 ARHGAP23 ALPL CSNK1G2 CLMP VAV2 DIS3L2 ARHGAP22 OLFM1 KRTAP5-6 PDLIM1 NUP210 SLC2A3 NTM PAX2 CECR2 OR9Q2 MAX DSPP PCED1B CCDC149 ARID1A PRKAG2 PPARGC1A AARS1 IFT140 DLX5 GALNT11 ARHGEF10L WNK4 FRG2B ADAM8 SPRN ALKBH7 PMFBP1 SPMIP8 FRMPD3 SQLE WNT7B POLN FSCB EIF2S3 PGBDF EMC1 CRK ISG15 DDOST NECAB3 TOP1MT CD300E ARHGAP40 HIP1 YEATS2 SHISA9 MGMT RPL29 EVPL SSR1 CHD1 RTL8B RAB3IL1 OR52K1 RPA1 EN2 ARID1B PDE2A LMF1 CCSER2 TMEM248 FBXO33 CNEP1R1 COX7A1 KIAA1217 ZNF497 MIS18A ZNF101 ZNF786 HNRNPH3 ARHGAP39 NAALADL1 CFAP276 PEX5L CSNK1G1 FBXO31 PRKRIP1 TSPAN3 C1QTNF1 DLGAP4 ZNF287 DEFB115 SLMAP HGF LRRC14 ZNF519 TPO CUX1 TLE1 HK2 JADE1 POP5 LCTL SYCE1L TXNRD2 ATAD3C RHOU TYRP1 SHC1 TCF3 NUP214 TTLL6 SEMA3C CHEK1 EHMT1 TMEM236 PLCD1 KPNA6 ANO2 RABL6 GLP1R UBE2D4 TCF7L2 TBX19 SKI DNAH5 MTCH2 AFF4 DLG2 KIF26A MAFA TRA2A ZCCHC8 TTLL13 MYH14 CDH4 ANKRD10 TSNARE1 TNFAIP2 MCEMP1 GAS7 MEGF6 CYB5R3 SRC ELN TRIM29 NPIPB11 KHDRBS2 SUB1 SH3BP2 CIMAP1D PCK2 CDKN2C IQCF1 GABRD CRACDL GNG7 JPH3 ZWINT ANKRD26 EXOC6B BRD1 IGFBP3 TATDN2 TFCP2L1 DTNB BRINP1 ALDH1A3 RRAGB HOXB7 RALY SPDEF KHDRBS3 PADI1 SLC47A1 BCAS4 WWC2 UBE3D HS3ST6 ELF2 PLCH1 ZNF234 RHOF TNNI2 PCNX2 ZNF221 ADAMTS2 SRGAP2C SEMA4B ENPP6 SIX2 KIF17 MCAM C1QTNF8 OTC ACKR3 ERGIC1 RNF216 SAMD13 PIF1 CDH23 OR11H1 GBX2
